Paper: PMC10590341
Gene lists read by software from the paper's tables and supplementary files (Rummagene). Names were converted to human gene symbols, whatever the organism studied; row order is not kept.

Column: 432_2023_5187_MOESM1_ESM.docx-0-SYMBOL_NAME
Caption: Supplementary file1 (DOCX 18 KB)
Genes (32): ABCA1, ACSL1, ACTR3B, AGPAT1, ATG16L2, ATG5, BLMH, CAPN2, CCL20, CMPK2, ECM1, EPB41L3, GZMB, HES6, IFITM2, IL7, KLK10, KRT6A, MMP9, MSLN, NAF1, OAS1, PEX3, PLA2G2A, PLAAT4, PUS7, RPS6KB1, SCD, SIRT1, TP63, UVRAG, ZNF426
